Paper: PMC5649190
Source: Rummagene, which extracts columns of genes from supplementary tables. Genes are given as human symbols even where the study used another organism, and not in the table's order.

Column: DataSheet1.docx-1-Mouse_primers
Caption: II instrument (Roche). Suitable dilutions of cDNA were used for each gene in a **1**  Click here for additional data file
Genes (6): HPRT1, TFF3, TFF2, CXCL5, TFF1, IL6
